Source: Rummagene, which extracts columns of genes from supplementary tables. Genes are given as human symbols even where the study used another organism, and not in the table's order.

Genes (10): TM7SF2 CYP51A1 MSMO1 EBP DHCR7 LSS SC5D NSDHL SQLE FDFT1
Column: 18_2025_5817_MOESM29_ESM.docx-0-Gene_Symbol

Genes (15): MSMO1 LSS FDFT1 MVK TM7SF2 HMGCR DHCR7 CYP51A1 NSDHL ACAT2 HMGCS1 EBP INSIG1 SQLE IDI1
Column: 18_2025_5817_MOESM29_ESM.docx-1-Gene_Symbol

Genes (12): DHCR7 TM7SF2 MSMO1 CYB5R2 HMGCR FDFT1 EBP HMGCS1 INSIG1 MVK SQLE SC5D
Column: 18_2025_5817_MOESM29_ESM.docx-2-Gene_Symbol

Genes (14): HMGCR SC5D MVK ELOVL6 HMGCS1 LSS CYP51A1 SQLE DHCR7 TM7SF2 FASN FDFT1 TREM2 IDI1
Column: 18_2025_5817_MOESM29_ESM.docx-3-Gene_Symbol

Genes (10): NSDHL FDFT1 MVK DHCR7 SC5D CYP51A1 TM7SF2 HMGCS1 LSS HMGCR
Column: 18_2025_5817_MOESM29_ESM.docx-4-Gene_Symbol

Genes (24): SC5D CLU PNPLA3 PRXL2B DHCR7 SCD5 ACAT2 INSIG1 FABP5 WNT10B SGMS1 SPTSSA GPX1 ACOX2 MVK ALOX15 TM7SF2 LPIN1 ABHD6 HMGCS1 ELOVL6 PLCG1 FADS2 CEPT1
Column: 18_2025_5817_MOESM29_ESM.docx-6-Gene_Symbol

Genes (35): MAPK13 CXCL8 TNFRSF10A CXCL3 TNF ABCA1 CXCL2 MMP3 ERN1 HSPA1L CCL3 MAPK12 PLCB4 TLR2 CXCL1 MAP3K5 LY96 TLR4 SRC ICAM1 LDLR CCL3L3 CD36 CCL3L1 TLR6 PPARG CD40 ABCG1 MMP9 NFKBIA TNFRSF10B EIF2AK3 IL1B SOD2 DDIT3
Column: 18_2025_5817_MOESM29_ESM.docx-8-Gene_Symbol

Genes (13): MYLIP NPC1 CD36 STAR APOE LRP1 APOC1 ABCA1 NPC2 ABCG8 LIPG LDLR LPL
Column: 18_2025_5817_MOESM29_ESM.docx-9-Gene_Symbol

Genes (7): SC5D CYP51A1 EBP MSMO1 LBR CYP27B1 SQLE
Column: 18_2025_5817_MOESM29_ESM.docx-10-Gene_Symbol

Genes (83): CCL3L1 ABCA1 NPC1 NSDHL MAPK12 TREM2 TM7SF2 FADS2 PRXL2B ELOVL6 LPIN1 FASN CXCL3 WNT10B DDIT3 SCD5 IL1B APOE SPTSSA TNF TLR6 CCL3 CCL3L3 TNFRSF10B STAR LBR SOD2 INSIG1 GPX1 MAPK13 SC5D MMP9 CXCL2 SQLE LRP1 ABHD6 PLCB4 CLU NFKBIA MVK APOC1 DHCR7 TLR2 CYP27B1 PLCG1 HMGCR FDFT1 CYP51A1 MSMO1 CXCL1 LDLR EBP SRC LY96 FABP5 ABCG8 MMP3 TNFRSF10A CD36 ALOX15 NPC2 CEPT1 IDI1 ICAM1 SGMS1 TLR4 ACAT2 ERN1 LPL CXCL8 MYLIP EIF2AK3 HMGCS1 MAP3K5 LIPG PNPLA3 ABCG1 ACOX2 CD40 LSS PPARG HSPA1L CYB5R2
Column: 18_2025_5817_MOESM29_ESM.docx-11-Gene_Symbol

Paper: PMC12351005
